Source: Rummagene, which extracts columns of genes from supplementary tables. Genes are given as human symbols even where the study used another organism, and not in the table's order.

Genes (7): PRAME, TTC3, CFAP410, CFLAR, UBASH3A, LPP, XRCC4
Column: Table_2.docx-0-Supplementary_Table_2_SNPs_in_ValidSpliceMut_Splicing_Mutation_Database
Caption: rs10190751, rs13076750, rs2072049, rs2835585, rs1893592, and rs1805377 were complementary to findings based on RNAseq (**Supplementary Table 2**)  Click here for additional data file

Genes (18): DERL3, ARFGAP3, IL19, CLDN14, CFLAR, CFAP410, WBP2NL, BACE2, TTC3, IFI44L, CYB5R3, BCR, FAM3B, XRCC4, EMID1, TMPRSS3, UBASH3A, LPP
Column: fgene-11-00109.nxml--Summary_of_q-RT-PCR_results
Caption: rs518928, rs624105, rs653667, rs694180, rs722442, rs748767, rs751128, rs751552, rs752262, rs832567, rs909958, rs933208, and rs1018342 (**Table 3**)  RNAseq analysis of natural splice sites weakened by common single nucleotide polymorphisms (SNPs)CYP21A2TRIM23ZFYVE16APBB3SMIM8FCHSD1KIFAP3CEPT1ADCY10P1MICAL1MAP3K1METTL13DDX39BCCT7PPIP5K2MYSM1PDGFRBAARS2USO1KIF13ATNFRSF1BCCDC93CAPN2FYCO1

Genes (23): MYSM1, CYP21A2, FCHSD1, MICAL1, APBB3, TRIM23, CCT7, KIF13A, CAPN2, KIFAP3, ZFYVE16, USO1, TNFRSF1B, DDX39B, CCDC93, CEPT1, FYCO1, METTL13, PPIP5K2, MAP3K1, PDGFRB, AARS2, SMIM8
Column: fgene-11-00109.nxml--Gene

Paper: PMC7066660
